Paper: PMC12657438
Source: Rummagene, which extracts columns of genes from supplementary tables. Genes are given as human symbols even where the study used another organism, and not in the table's order.

Column: fbioe-13-1615124.nxml-TABLE_1-mRNA
Genes (16): APCDD1, CALCRL, EXD1, FATE1, FOXN2, FUT9, HTR1F, IFT80, IL17REL, NXPH2, PTH2R, SLC22A7, TM6SF1, UROC1, ZBTB16, ZNF26
